Gene lists read by software from the paper's tables and supplementary files (Rummagene). Names were converted to human gene symbols, whatever the organism studied; row order is not kept.

Genes (8): CEP72, NCF4, ACYP2, FLT4, UGT1A1, CYP2D6, DPYD, TPMT
Column: v1.xml-Table_1-Gene_s

Paper: PMC6354920
